Source: Rummagene, which extracts columns of genes from supplementary tables. Genes are given as human symbols even where the study used another organism, and not in the table's order.

Genes (615): ACAN, ADCY1, ADCY2, ADCY3, ADCY4, ADCY5, ADCY6, ADCY7, ADCY8, ADCY9, ALK, ANGPT1, ANGPT2, ANGPT4, ANGPTL1, ANGPTL6, ARAF, AREG, ATF1, ATF4, AXL, BAD, BAX, BCL2, BDNF, BMP1, BMP10, BMP15, BMP2, BMP3, BMP4, BMP5, BMP6, BMP7, BMP8A, BMP8B, BRAF, BRF1, BTC, BTK, CACNA1A, CACNA1B, CACNA1C, CACNA1D, CACNA1E, CACNA1F, CACNA1G, CACNA1H, CACNA1I, CACNA1S, CACNA2D1, CACNA2D2, CACNA2D3, CACNA2D4, CACNB1, CACNB2, CACNB3, CACNB4, CACNG1, CACNG2, CACNG3, CACNG4, CACNG5, CACNG6, CACNG7, CACNG8, CAPN1, CAPN10, CAPN11, CAPN2, CAPN3, CAPN5, CAPN6, CAPN7, CAPN9, CAPNS1, CCL1, CCL11, CCL13, CCL14, CCL15, CCL16, CCL17, CCL18, CCL19, CCL2, CCL20, CCL21, CCL22, CCL23, CCL24, CCL25, CCL26, CCL27, CCL28, CCL3, CCL3L1, CCL4, CCL4L1, CCL4L2, CCL5, CCL7, CCL8, CCN2, CD2, CD247, CD3D, CD3E, CD3G, CD40LG, CD70, CD80, CER1, CHUK, CLEC11A, CNKSR1, COL10A1, COL11A1, COL11A2, COL12A1, COL13A1, COL14A1, COL15A1, COL16A1, COL17A1, COL18A1, COL19A1, COL1A1, COL1A2, COL20A1, COL21A1, COL22A1, COL23A1, COL24A1, COL25A1, COL27A1, COL2A1, COL3A1, COL4A1, COL4A2, COL4A3, COL4A4, COL4A5, COL4A6, COL5A1, COL5A2, COL5A3, COL6A1, COL6A2, COL6A3, COL7A1, COL8A1, COL8A2, COL9A1, COL9A2, COL9A3, CREB1, CREB3, CREB3L4, CRIPTO, CSF1, CSF1R, CSF2, CSF3, CX3CL1, CXCL1, CXCL10, CXCL11, CXCL12, CXCL13, CXCL14, CXCL16, CXCL2, CXCL3, CXCL5, CXCL6, CXCL8, CXCL9, DAP, DDR1, DDR2, DRC4, DUSP1, DUSP3, ECM1, ECM2, EFEMP1, EFEMP2, EGF, EGFR, ELK1, ELK3, ELK4, ELN, EPHA1, EPHA2, EPHA3, EPHA4, EPHA5, EPHA7, EPHA8, EPHB1, EPHB2, EPHB3, EPHB4, EPHB6, EPOR, EPYC, ERBB2, ERBB3, ERBB4, ESR1, ESR2, ETS1, ETS2, FASLG, FBN1, FBN2, FBN3, FGF1, FGF10, FGF11, FGF12, FGF13, FGF14, FGF16, FGF17, FGF18, FGF19, FGF2, FGF20, FGF21, FGF22, FGF23, FGF4, FGF5, FGF6, FGF7, FGF8, FGFR1, FGFR2, FGFR3, FGFR4, FLT1, FLT3, FLT4, FN1, FOS, FRAS1, FREM1, FREM2, FREM3, FYRD1, GAS1, GAS2, GAS6, GDF1, GDF10, GDF15, GDF2, GDF5, GDF6, GDF9, GFER, GH1, GH2, GHRH, GMFG, GNA11, GNA12, GNA13, GNA14, GNA15, GNAI1, GNAI2, GNAI3, GNAL, GNAO1, GNAQ, GNAS, GNAT1, GNAT2, GNAZ, GNB1, GNB2, GNB3, GNB4, GNB5, GNG10, GNG11, GNG12, GNG13, GNG2, GNG3, GNG4, GNG5, GNG7, GNG8, GNGT1, GNGT2, GNRH1, GNRH2, GPC6, GRB2, H3-3A, H3-3B, H3-4, H3C1, H3C10, H3C11, H3C12, H3C14, H3C2, H3C3, H3C4, H3C6, H3C7, H3C8, HAPLN1, HAPLN2, HAPLN3, HAPLN4, HDGF, HGF, HMGN1, HRAS, HSPG2, IGF1, IGF1R, IGF2, IL10, IL11, IL12A, IL12B, IL13, IL15, IL16, IL17A, IL18, IL19, IL1A, IL1B, IL2, IL20, IL21, IL22, IL23A, IL24, IL26, IL3, IL4, IL5, IL6, IL7, IL9, IMPG1, IMPG2, INSR, INSRR, ITGA1, ITGA10, ITGA11, ITGA2, ITGA2B, ITGA3, ITGA4, ITGA5, ITGA6, ITGA7, ITGA8, ITGA9, ITGAD, ITGAE, ITGAL, ITGAM, ITGAV, ITGAX, ITGB1, ITGB2, ITGB3, ITGB4, ITGB5, ITGB6, ITGB7, ITGB8, JUN, KDR, KIT, KITLG, KLF10, KRAS, LAMA1, LAMA2, LAMA3, LAMA4, LAMA5, LAMB1, LAMB2, LAMB3, LAMB4, LAMC1, LAMC2, LAMC3, LAMTOR3, LAT, LEFTY1, LEFTY2, LHB, LIF, LIFR, LMTK1, LMTK2, LMTK3, LTA, LTBP1, LTBP2, LTBP3, LTBP4, MAP2K1, MAP2K2, MAP3K1, MAPK1, MAPK3, MAX, MDK, MEPE, MERTK, MET, MKNK1, MKNK2, MMRN2, MRAS, MST1R, MUSK, MYC, MYLK, NCAN, NFKB1, NFKBIA, NGF, NRAS, NRG1, NRG2, NRG3, NRG4, NTF3, NTF4, NTRK1, NTRK2, NTRK3, NUDT6, OGN, OSM, PAK1, PAK2, PAK3, PAK4, PAK5, PAK6, PAX6, PDGFA, PDGFB, PDGFC, PDGFD, PDGFRA, PDGFRB, PENK, PF4, PF4V1, PGF, PIK3R1, PIK3R2, PIK3R3, PIK3R4, PIK3R5, PIP, PLCB1, PLCB2, PLCB3, PLCB4, PLCG1, PLPP3, PPBP, PPP1R10, PPP1R11, PPP1R12A, PPP1R12B, PPP1R12C, PPP1R13B, PPP1R14A, PPP1R14B, PPP1R15A, PPP1R16A, PPP1R1A, PPP1R1B, PPP1R2, PPP1R3A, PPP1R3B, PPP1R3C, PPP1R3D, PPP1R3E, PPP1R3F, PPP1R7, PPP1R8, PPP1R9A, PPP1R9B, PPP2CA, PPP2CB, PPP2R1A, PPP2R1B, PPP2R2A, PPP2R2B, PPP2R2C, PPP2R3A, PPP2R3B, PPP2R5A, PPP2R5B, PPP2R5C, PPP2R5E, PRG2, PRG4, PRKACA, PRKACB, PRKACG, PRKAR1A, PRKAR1B, PRKAR2A, PRKAR2B, PRKCA, PRKCB, PRKCD, PRKCE, PRKCG, PRKCH, PRKCI, PRKCQ, PRKCZ, PRKD1, PRKD3, PROK1, PSIP1, PTK2, PTK2B, PTK7, PTN, PTPA, RAC1, RAF1, RAP1A, RAP1B, RAPGEF3, RET, ROR1, ROR2, ROS1, RPS6KA1, RPS6KA2, RPS6KA3, RPS6KA4, RPS6KA5, RPS6KA6, RRAS, RRAS2, RYK, SEMA3A, SEMA4B, SEMA4G, SEMA5A, SMC3, SOS1, SOS2, SPOCK1, SPOCK2, SPOCK3, SPON1, SPON2, SPP1, SRC, SRF, STAT1, STAT3, TEK, TGFA, TGFB1, TGFB2, TGFB3, THPO, TIE1, TIMP1, TIMP2, TIMP3, TIMP4, TNC, TNF, TNFSF10, TNFSF11, TNFSF12, TNFSF13, TNFSF13B, TNFSF14, TNFSF18, TNFSF4, TNFSF8, TNFSF9, TP53, TP53BP2, TYMP, TYRO3, UBTF, UTS2, VCAN, VEGFB, VEGFC, VEGFD, ZAP70
Column: oncotarget-05-10198-s002.xlsx-Sheet1-ERK_Signaling_Pathway
Caption: tissue transcriptomic data, we obtained the PAS profiles characteristic of the above cancer types (**Supplementary datasets 2**)

Genes (164): AKT1, ATF4, BAD, BCL2L1, CASP1, CASP3, CASP8, CASP9, CCND1, CDK2, CREB1, CREB3, CREB3L4, CRKL, CSNK2A1, CSNK2A2, CSNK2B, ELK1, EPO, EPOR, FOS, FOXO1, FOXO3, GATA1, GNAI1, GNAI2, GNAI3, GNG10, GNG11, GNG12, GNG13, GNG2, GNG3, GNG4, GNG5, GNG7, GNG8, GNGT1, GNGT2, GRB2, GSK3A, GSK3B, HRAS, JAK2, JUN, KRAS, MAP2K1, MAP2K2, MAP2K3, MAP2K4, MAP2K5, MAP2K6, MAPK1, MAPK10, MAPK11, MAPK12, MAPK13, MAPK14, MAPK3, MAPK4, MAPK6, MAPK7, MAPK8, MAPK9, MRAS, NFKB1, NFKB2, NFKBIA, NFKBIB, NFKBIE, NRAS, PDPK1, PIK3C2A, PIK3C2G, PIK3C3, PIK3CA, PIK3CB, PIK3CD, PIK3R1, PIK3R2, PIK3R3, PIK3R4, PIK3R5, PIN1, PLCG1, PLCG2, PPP1R10, PPP1R11, PPP1R12A, PPP1R12B, PPP1R12C, PPP1R13B, PPP1R14A, PPP1R14B, PPP1R15A, PPP1R16A, PPP1R1A, PPP1R1B, PPP1R2, PPP1R3A, PPP1R3B, PPP1R3C, PPP1R3D, PPP1R3E, PPP1R3F, PPP1R7, PPP1R8, PPP1R9A, PPP1R9B, PPP2CA, PPP2CB, PPP2R1A, PPP2R1B, PPP2R2A, PPP2R2B, PPP2R2C, PPP2R3A, PPP2R3B, PPP2R5A, PPP2R5B, PPP2R5C, PPP2R5E, PRKCA, PRKCB, PRKCD, PRKCE, PRKCG, PRKCH, PRKCI, PRKCQ, PRKCZ, PRKD1, PRKD3, PTEN, PTK2, PTPA, PTPN6, RAC1, RAF1, RAPGEF1, RASA1, REL, RELA, RELB, RPS6KA1, RPS6KA2, RPS6KA3, RPS6KA4, RPS6KA6, RRAS, RRAS2, SOCS1, SOCS3, SOS1, SOS2, SRC, STAT5A, STAT5B, SYK, TIMP1, TP53BP2, VDAC1, VDAC2, VDAC3
Column: oncotarget-05-10198-s002.xlsx-Sheet1-Erythropoeitin_Pathway
Caption: tissue transcriptomic data, we obtained the PAS profiles characteristic of the above cancer types (**Supplementary datasets 2**)

Genes (333): AKT1, AKT2, AKT3, ALK, ANGPTL6, ARAF, AREG, ATF4, AXL, BCL2, BDNF, BMP1, BMP10, BMP2, BMP3, BMP4, BMP5, BMP6, BMP7, BMP8A, BRAF, BRCA1, BTC, CCN2, CCND1, CHUK, CLEC11A, CREB1, CREB3, CREB3L4, CREBBP, CRIPTO, CSF1R, CXCL12, DDR1, DDR2, DDX17, DRC4, EGF, EGFR, ELK1, EP300, EPHA1, EPHA2, EPHA3, EPHA4, EPHA5, EPHA7, EPHA8, EPHB1, EPHB2, EPHB3, EPHB4, EPHB6, EPOR, ERBB2, ERBB3, ERBB4, ESR1, ESR2, FGF1, FGF10, FGF11, FGF12, FGF13, FGF14, FGF16, FGF17, FGF18, FGF19, FGF2, FGF20, FGF21, FGF22, FGF23, FGF4, FGF5, FGF6, FGF7, FGF8, FGFR1, FGFR2, FGFR3, FGFR4, FLT1, FLT3, FLT4, FOS, FYRD1, GAS1, GAS2, GAS6, GDF1, GDF10, GDF15, GDF2, GDF5, GDF6, GDF9, GFER, GH1, GH2, GHRH, GMFG, GNA11, GNA12, GNA13, GNA14, GNA15, GNAI1, GNAI2, GNAI3, GNAL, GNAO1, GNAQ, GNAS, GNAT1, GNAT2, GNAZ, GNB1, GNB2, GNB3, GNB4, GNB5, GNG10, GNG11, GNG12, GNG13, GNG2, GNG3, GNG4, GNG5, GNG7, GNG8, GNGT1, GNGT2, GNRH1, GNRH2, GPC6, GRB2, GTF2A1, GTF2A2, GTF2B, GTF2E1, GTF2E2, GTF2F1, GTF2F2, GTF2H1, GTF2H2, GTF2H3, GTF2H4, GTF2H5, HDAC1, HDAC10, HDAC11, HDAC2, HDAC3, HDAC4, HDAC5, HDAC6, HDAC7, HDAC8, HDAC9, HDGF, HGF, HRAS, IGF1, IGF1R, IGF2, IKBKB, IKBKE, IKBKG, IL2, IL3, IL6, IL9, INSR, INSRR, JUN, KDR, KIT, KITLG, KLF10, KRAS, LEFTY1, LEFTY2, LHB, LIFR, LMTK1, LMTK2, LMTK3, LTBP1, LTBP2, LTBP3, LTBP4, MAP3K1, MAP3K2, MAP3K3, MAP3K4, MAP3K5, MAPK1, MAPK10, MAPK11, MAPK12, MAPK13, MAPK14, MAPK3, MAPK8, MAPK9, MDK, MED1, MERTK, MET, MRAS, MRGPRF, MST1R, MUSK, NCOA1, NCOA2, NCOA3, NCOR1, NCOR2, NFKB1, NGF, NOS3, NR0B1, NRAS, NRG1, NRG2, NRG3, NRG4, NRIP1, NTF3, NTF4, NTRK1, NTRK2, NTRK3, NUDT6, OGN, PDGFA, PDGFB, PDGFC, PDGFD, PDGFRA, PDGFRB, PELP1, PENK, PGF, PHB2, PIK3R1, PIK3R2, PIK3R3, PIK3R4, PIK3R5, PLPP3, POLR1A, POLR2A, POLR2B, POLR2C, PPARGC1A, PPBP, PRKACA, PRKACB, PRKACG, PRKAR1A, PRKAR1B, PRKAR2A, PRKAR2B, PROK1, PSIP1, PTK7, PTN, RAF1, RET, ROR1, ROR2, ROS1, RRAS, RRAS2, RYK, SEMA3A, SEMA4B, SEMA4G, SEMA5A, SIN3A, SIN3B, SOS1, SOS2, SP1, SPON1, SRA1, SRC, TAF1, TAF10, TAF11, TAF12, TAF13, TAF15, TAF1A, TAF1B, TAF1C, TAF1L, TAF2, TAF3, TAF4, TAF4B, TAF5, TAF5L, TAF6, TAF6L, TAF7, TAF7L, TAF9, TAF9B, TBP, TEK, TGFA, TGFB1, TGFB2, TGFB3, THPO, TIE1, TIMP1, TIMP2, TIMP3, TIMP4, TYMP, TYRO3, UBE3A, UTS2, VEGFB, VEGFC, VEGFD
Column: oncotarget-05-10198-s002.xlsx-Sheet1-Estrogen_Pathway
Caption: tissue transcriptomic data, we obtained the PAS profiles characteristic of the above cancer types (**Supplementary datasets 2**)

Genes (39): APAF1, ARHGDIB, BID, BIRC2, BIRC3, BTK, CASP1, CASP10, CASP2, CASP3, CASP7, CASP8, CASP8AP2, CASP9, CFLAR, CRADD, CYCS, DAXX, DFFA, FADD, FAF1, FAS, FASLG, JUN, LMNA, LMNB1, LMNB2, PAK1, PAK2, PARP1, PRKDC, RB1, RIPK2, SMPD1, SMPD2, SMPD3, SUMO1, TNFRSF6B, UBE2I
Column: oncotarget-05-10198-s002.xlsx-Sheet1-Fas_m_Signaling_Pathway
Caption: tissue transcriptomic data, we obtained the PAS profiles characteristic of the above cancer types (**Supplementary datasets 2**)

Genes (17): CFLAR, CHUK, FADD, FAS, IKBKB, IKBKE, IKBKG, MAP2K1, MAP2K4, MAP3K1, MAP3K14, MAP3K5, MAPK3, MAPK8, NFKB1, TRAF1, TRAF2
Column: oncotarget-05-10198-s002.xlsx-Sheet1-Fas_p_Signaling_Pathway
Caption: tissue transcriptomic data, we obtained the PAS profiles characteristic of the above cancer types (**Supplementary datasets 2**)

Genes (71): AKT1, ARAF, ATF4, BAD, BCL2, BRAF, CBL, CREB1, CREB3, CREB3L4, EIF4EBP1, ELK1, ELK3, ELK4, FLT3, FLT3LG, GRB2, HRAS, INPP5D, KRAS, MAP2K1, MAP2K2, MAP2K3, MAP2K4, MAP2K5, MAP2K6, MAPK1, MAPK11, MAPK12, MAPK13, MAPK14, MAPK3, MRAS, MTOR, NRAS, PDPK1, PIK3C2A, PIK3C2B, PIK3C2G, PIK3C3, PIK3CA, PIK3CB, PIK3CD, PIK3R1, PIK3R2, PIK3R3, PIK3R4, PIK3R5, PTPN11, RAF1, RPS6KA1, RPS6KA2, RPS6KA3, RPS6KA4, RPS6KA5, RPS6KA6, RPS6KB1, RPS6KB2, RPS6KC1, RRAS, RRAS2, SHC1, SHC2, SHC3, STAT1, STAT2, STAT3, STAT4, STAT5A, STAT5B, STAT6
Column: oncotarget-05-10198-s002.xlsx-Sheet1-FLT3_Signaling_Pathway
Caption: tissue transcriptomic data, we obtained the PAS profiles characteristic of the above cancer types (**Supplementary datasets 2**)

Genes (218): ANGPT1, ANGPT2, ANGPT4, ANGPTL1, ARC, ARID1A, ATF4, BAX, BCL2, BMP1, BMP10, BMP15, BMP2, BMP3, BMP4, BMP5, BMP6, BMP7, BMP8B, BTK, CCL1, CCL11, CCL13, CCL14, CCL15, CCL16, CCL17, CCL18, CCL19, CCL2, CCL20, CCL21, CCL22, CCL23, CCL24, CCL25, CCL26, CCL27, CCL28, CCL3, CCL3L1, CCL4, CCL5, CCL7, CCL8, CD2, CD4, CD80, CDKN1A, CEBPA, CEBPB, CREB1, CREB3, CREB3L4, CREBBP, CSF2RB, CXCL8, ELK1, EP300, FKBP4, FOS, GRIP1, GTF2A1, GTF2A2, GTF2B, GTF2E1, GTF2E2, GTF2F1, GTF2F2, GTF2H1, GTF2H2, GTF2H3, HDAC1, HDAC10, HDAC11, HDAC2, HDAC3, HDAC4, HDAC5, HDAC6, HDAC7, HDAC8, HDAC9, HELLS, HLTF, HSP90AA1, HSPA1A, HSPA1B, IL10, IL10RA, IL10RB, IL11, IL12A, IL12B, IL13, IL15, IL16, IL17A, IL17RC, IL18, IL18R1, IL19, IL1A, IL1B, IL1R1, IL2, IL20, IL22, IL23A, IL24, IL26, IL2RA, IL2RB, IL2RG, IL3, IL3RA, IL4, IL4R, IL5, IL6, IL6R, IL7, IL7R, IL9, IL9R, JUN, KAT2B, MAPK1, MAPK10, MAPK11, MAPK12, MAPK13, MAPK14, MAPK3, MAPK8, MAPK9, MED13, MED16, MED24, NCOA1, NCOA3, NCOR1, NCOR2, NFKB1, NFKB2, NFKBIA, NFKBIB, NFKBIE, NGFR, NR3C1, POLR2A, POLR2B, POLR2C, POU2F1, PTGES3, REL, RELA, RELB, SIN3A, SIN3B, SLC22A2, SMAD3, SMAD4, SMARCA1, SMARCA2, SMARCA4, SMARCA5, SMARCAD1, SMARCAL1, SMARCB1, SMARCC1, SMARCC2, SMARCD1, SMARCD2, SMARCD3, SMARCE1, STAT5A, STAT5B, SUMO1, TAF1, TAF10, TAF11, TAF12, TAF13, TAF15, TAF1A, TAF1B, TAF1C, TAF1L, TAF2, TAF3, TAF4, TAF4B, TAF5, TAF5L, TAF6, TAF6L, TAF7, TAF7L, TAF9, TAF9B, TBP, TGFB1, TGFBR1, THRAP3, TNFRSF10A, TNFRSF10B, TNFRSF10C, TNFRSF10D, TNFRSF13C, TNFRSF17, TNFRSF18, TNFRSF1A, TNFRSF1B, TNFRSF25, TNFSF10, TNFSF13B, UBE2I
Column: oncotarget-05-10198-s002.xlsx-Sheet1-Glucocorticoid_Receptor_Pathway
Caption: tissue transcriptomic data, we obtained the PAS profiles characteristic of the above cancer types (**Supplementary datasets 2**)

Genes (356): ADCY1, ADCY2, ADCY3, AKT1, ALK, ANGPTL6, AREG, ARHGEF1, ARHGEF10, ARHGEF11, ARHGEF12, ARHGEF15, ARHGEF16, ARHGEF2, ARHGEF3, ARHGEF4, ARHGEF5, ARHGEF6, ARHGEF7, ARHGEF9, ATF4, AXL, BCL10, BDNF, BMP1, BMP10, BMP2, BMP3, BMP4, BMP5, BMP6, BMP7, BMP8A, BRAF, BTC, CALM1, CALM2, CALM3, CARD10, CCN2, CDC42, CHUK, CLEC11A, CREB1, CREB3, CREB3L4, CRIPTO, CRK, CSF1R, CXCL12, DDR1, DDR2, DIRAS3, DRC4, EGF, EGFR, ELK1, EPHA1, EPHA2, EPHA3, EPHA4, EPHA5, EPHA7, EPHA8, EPHB1, EPHB2, EPHB3, EPHB4, EPHB6, EPOR, ERBB3, ERBB4, FGF1, FGF10, FGF11, FGF12, FGF13, FGF14, FGF16, FGF17, FGF18, FGF19, FGF2, FGF20, FGF21, FGF22, FGF23, FGF4, FGF5, FGF6, FGF7, FGF8, FGFR1, FGFR2, FGFR3, FGFR4, FLT1, FLT3, FLT4, FOS, FYRD1, GAS1, GAS2, GAS6, GDF1, GDF10, GDF15, GDF2, GDF5, GDF6, GDF9, GFER, GH1, GH2, GHRH, GMFG, GNA11, GNA12, GNA13, GNA14, GNA15, GNAI1, GNAI2, GNAI3, GNAQ, GNAS, GNB1, GNB2, GNB3, GNB4, GNB5, GNG2, GNG3, GNG4, GNRH1, GNRH2, GPC6, GPR119, GRB2, HDGF, HGF, HRAS, IGF1, IGF1R, IGF2, IKBKB, IKBKE, IKBKG, IL2, IL3, IL6, IL9, INSR, INSRR, ITPR1, ITPR2, ITPR3, JUN, KDR, KIT, KITLG, KLF10, KRAS, LEFTY1, LEFTY2, LHB, LIFR, LMTK1, LMTK2, LMTK3, LTBP1, LTBP2, LTBP3, LTBP4, MAP2K1, MAP2K2, MAP2K3, MAP2K4, MAP2K5, MAP2K6, MAP2K7, MAP3K1, MAP3K2, MAP3K3, MAP3K4, MAP3K5, MAPK1, MAPK10, MAPK11, MAPK12, MAPK13, MAPK14, MAPK3, MAPK6, MAPK7, MAPK8, MAPK9, MCF2L, MDK, MERTK, MET, MRAS, MST1R, MUSK, NET1, NFAT5, NFATC1, NFATC2, NFATC3, NFATC4, NFKB1, NFKB2, NFKBIA, NFKBIB, NFKBIE, NGF, NRAS, NRG1, NRG2, NRG3, NRG4, NTF3, NTF4, NTRK1, NTRK2, NTRK3, NUDT6, OGN, P2RY13, PAK1, PAK2, PAK3, PAK4, PAK5, PAK6, PDGFA, PDGFB, PDGFC, PDGFD, PDGFRA, PDGFRB, PENK, PGF, PIK3C2A, PIK3C2B, PIK3C2G, PIK3C3, PIK3CA, PIK3CB, PIK3CD, PIK3R1, PIK3R2, PIK3R3, PIK3R4, PIK3R5, PLCB1, PLCB2, PLCB3, PLCB4, PLPP3, PPBP, PPP3CA, PPP3CB, PPP3CC, PPP3R1, PPP3R2, PRKACA, PRKACB, PRKACG, PRKAR1A, PRKAR1B, PRKAR2A, PRKAR2B, PRKCA, PRKCB, PRKCD, PRKCE, PRKCG, PRKCH, PRKCI, PRKCQ, PRKCZ, PRKD1, PRKD3, PROK1, PSIP1, PTK2, PTK2B, PTK7, PTN, PXN, RAC1, RAC2, RAC3, RAF1, RAP1A, RAP1B, RAPGEF3, RAPGEF4, REL, RELA, RELB, RET, RHOA, RHOB, RHOC, RHOD, RHOG, RHOH, RND2, RND3, ROCK1, ROCK2, ROR1, ROR2, ROS1, RRAS, RRAS2, RYK, SEMA3A, SEMA4B, SEMA4G, SEMA5A, SHC1, SHC2, SHC3, SOS1, SOS2, SPON1, SRC, SRF, STAT1, STAT2, STAT3, STAT4, STAT5A, STAT5B, STAT6, TEK, TGFA, TGFB1, TGFB2, TGFB3, THPO, TIE1, TIMP1, TIMP2, TIMP3, TIMP4, TYMP, TYRO3, UTS2, VEGFA, VEGFB, VEGFC, VEGFD
Column: oncotarget-05-10198-s002.xlsx-Sheet1-GPCR_Pathway
Caption: tissue transcriptomic data, we obtained the PAS profiles characteristic of the above cancer types (**Supplementary datasets 2**)

Genes (20): AKT3, ARHGAP5, BRAF, CDC42, HRAS, MCF2L, MRAS, PDPK1, PIK3CD, PLD1, RAC1, RAF1, RALA, RALBP1, RALGDS, RAP1A, RAPGEF5, RASA1, RHOA, TIAM1
Column: oncotarget-05-10198-s002.xlsx-Sheet1-G-protein_signaling_Cross-talk_between_Ras-family_GTPases
Caption: tissue transcriptomic data, we obtained the PAS profiles characteristic of the above cancer types (**Supplementary datasets 2**)

Genes (66): CEBPB, CEBPD, ELK1, GH1, GH2, GHR, IGF1, IGF1R, IGF2, IRS1, JAK2, MAPK1, MAPK10, MAPK11, MAPK12, MAPK13, MAPK14, MAPK3, MAPK4, MAPK6, MAPK7, MAPK8, MAPK9, PDPK1, PIK3C2A, PIK3C2B, PIK3C2G, PIK3C3, PIK3CA, PIK3CB, PIK3CD, PIK3R1, PIK3R2, PIK3R3, PIK3R4, PIK3R5, PLCG1, PLCG2, PRKCA, PRKCB, PRKCD, PRKCE, PRKCG, PRKCH, PRKCI, PRKCQ, PRKCZ, PRKD1, PRKD3, PTPN6, RPS6KA1, RPS6KA2, RPS6KA3, RPS6KA4, RPS6KA6, SLC2A4, SOCS1, SOCS2, SOCS3, SOCS4, SOCS5, SRF, STAT1, STAT3, STAT5A, STAT5B
Column: oncotarget-05-10198-s002.xlsx-Sheet1-Growth_Hormone_Pathway
Caption: tissue transcriptomic data, we obtained the PAS profiles characteristic of the above cancer types (**Supplementary datasets 2**)

Genes (348): AGO1, AGO2, AKT1, ALK, ANGPTL6, APC, AREG, AXIN1, AXL, BDNF, BMP1, BMP10, BMP15, BMP2, BMP3, BMP4, BMP5, BMP6, BMP7, BMP8A, BTC, BTRC, CCN2, CDH1, CDH10, CDH11, CDH12, CDH13, CDH15, CDH16, CDH17, CDH18, CDH19, CDH2, CDH20, CDH22, CDH23, CDH24, CDH26, CDH3, CDH4, CDH5, CDH6, CDH7, CDH8, CDH9, CLEC11A, CREBBP, CRIPTO, CSF1R, CSNK1A1, CSNK1D, CSNK1E, CSNK1G1, CSNK1G2, CSNK1G3, CSNK2A1, CSNK2A2, CTBP1, CTBP2, CTNNB1, CXCL12, DCHS1, DDR1, DDR2, DRC4, DVL1, EGF, EGFR, EIF2A, EIF2AK3, EIF2AK4, EIF2B1, EIF2B2, EIF2B3, EIF2B4, EIF2B5, EIF2S1, EIF2S2, EIF2S3, EPHA1, EPHA2, EPHA3, EPHA4, EPHA5, EPHA7, EPHA8, EPHB1, EPHB2, EPHB3, EPHB4, EPHB6, EPOR, ERBB2, ERBB3, ERBB4, FGF1, FGF10, FGF11, FGF12, FGF13, FGF14, FGF16, FGF17, FGF18, FGF19, FGF2, FGF20, FGF21, FGF22, FGF23, FGF4, FGF5, FGF6, FGF7, FGF8, FGFR1, FGFR2, FGFR3, FGFR4, FLT1, FLT3, FLT4, FRAT1, FRAT2, FYRD1, FZD1, FZD10, FZD2, FZD3, FZD4, FZD5, FZD6, FZD7, FZD8, FZD9, GAS1, GAS2, GAS6, GDF1, GDF10, GDF15, GDF2, GDF5, GDF6, GDF9, GFER, GH1, GH2, GHRH, GMFG, GNAO1, GNAQ, GNRH1, GNRH2, GPC6, GSK3A, GSK3B, HDGF, HGF, HRAS, IGF1, IGF1R, IGF2, IL2, IL3, IL4, IL6, IL9, INSR, INSRR, KDR, KIT, KITLG, KLF10, KRAS, LEF1, LEFTY1, LEFTY2, LHB, LIFR, LMTK1, LMTK2, LMTK3, LTBP1, LTBP2, LTBP3, LTBP4, MAPK1, MAPK10, MAPK11, MAPK12, MAPK13, MAPK14, MAPK3, MAPK4, MAPK6, MAPK7, MAPK8, MAPK9, MDK, MERTK, MET, MRAS, MST1R, MUSK, NGF, NRAS, NRG1, NRG2, NRG3, NRG4, NTF3, NTF4, NTRK1, NTRK2, NTRK3, NUDT6, OGN, PCDHGA12, PDGFA, PDGFB, PDGFC, PDGFD, PDGFRA, PDGFRB, PENK, PGF, PIK3C2A, PIK3C2B, PIK3C2G, PIK3C3, PIK3CA, PIK3CB, PIK3CD, PIK3R1, PIK3R2, PIK3R3, PIK3R4, PIK3R5, PLPP3, PPBP, PPP2CA, PPP2CB, PPP2R1A, PPP2R1B, PPP2R2A, PPP2R2B, PPP2R2C, PPP2R3A, PPP2R3B, PPP2R5A, PPP2R5B, PPP2R5C, PPP2R5E, PROK1, PSIP1, PSMA1, PSMA2, PSMA3, PSMA4, PSMA5, PSMA6, PSMA7, PSMB1, PSMB10, PSMB2, PSMB3, PSMB4, PSMB5, PSMB6, PSMB7, PSMB8, PSMB9, PSMC1, PSMC2, PSMC3, PSMC4, PSMC5, PSMC6, PSMD1, PSMD2, PSMD3, PSMD4, PSMD5, PSMD6, PSMD7, PTK7, PTN, PTPA, RET, ROR1, ROR2, ROS1, RPS6KA1, RPS6KA3, RRAS, RRAS2, RYK, SEMA3A, SEMA4B, SEMA4G, SEMA5A, SPON1, TCF7, TEK, TGFA, TGFB1, TGFB2, TGFB3, THPO, TIE1, TIMP1, TIMP2, TIMP3, TIMP4, TLE1, TLE2, TLE3, TYMP, TYRO3, UBB, UBC, UBD, UTS2, VEGFA, VEGFB, VEGFC, VEGFD, WNT1, WNT10A, WNT10B, WNT11, WNT16, WNT2, WNT2B, WNT3, WNT3A, WNT4, WNT5A, WNT5B, WNT6, WNT7A, WNT7B, WNT8A, WNT8B, WNT9A, WNT9B
Column: oncotarget-05-10198-s002.xlsx-Sheet1-GSK3_Pathway
Caption: tissue transcriptomic data, we obtained the PAS profiles characteristic of the above cancer types (**Supplementary datasets 2**)

Genes (21): CCNB1, CREBBP, DHH, DYRK1A, GAS1, GLI1, GLI2, GLI3, HHIP, IGF2, IHH, PTCH1, PTCH2, RAB23, SAP18, SHH, SIN3A, SKI, SMO, STK36, SUFU
Column: oncotarget-05-10198-s002.xlsx-Sheet1-Hedgehog_Pathway
Caption: tissue transcriptomic data, we obtained the PAS profiles characteristic of the above cancer types (**Supplementary datasets 2**)

Genes (87): AKT1, AKT2, AKT3, CDC42, CDK6, CDKN1B, CRKL, DOCK1, ELK1, ETS1, ETS2, FOS, GAB1, GRB2, HGF, HRAS, ITGA1, ITGA10, ITGA11, ITGA2, ITGA2B, ITGA3, ITGA4, ITGA5, ITGA6, ITGA7, ITGA8, ITGA9, ITGAD, ITGAE, ITGAL, ITGAM, ITGAV, ITGAX, ITGB1, ITGB2, ITGB3, ITGB4, ITGB5, ITGB6, ITGB7, ITGB8, JUN, KRAS, MAP2K1, MAP2K2, MAP2K4, MAP2K7, MAP3K1, MAP3K2, MAP3K3, MAP3K4, MAP3K5, MAPK1, MAPK10, MAPK3, MAPK8, MAPK9, MET, MRAS, NRAS, PAK1, PIK3R1, PIK3R2, PIK3R3, PIK3R4, PIK3R5, PLCG1, PLCG2, PRKCA, PRKCB, PRKCG, PTGS2, PTK2, PTK2B, PXN, RAC1, RAF1, RAP1A, RAP1B, RAPGEF1, RB1, RRAS, RRAS2, SOS1, SOS2, STAT3
Column: oncotarget-05-10198-s002.xlsx-Sheet1-HGF_Pathway
Caption: tissue transcriptomic data, we obtained the PAS profiles characteristic of the above cancer types (**Supplementary datasets 2**)

Genes (54): APEX1, ARNT, ATF4, CDKN2A, COPS5, CREB1, CREB3, CREB3L4, CREBBP, CUL2, EDN1, EGLN1, EGLN2, ELOB, ELOC, EP300, EPO, HIF1A, HIF1AN, HNF4A, HSP90AA1, HSPA1A, HSPA1B, JUN, LDHA, MAP2K3, MAP2K6, MAPK1, MDM2, NCOA1, NOS3, PER1, PSMA7, RBX1, SLC2A1, SLC2A10, SLC2A11, SLC2A12, SLC2A2, SLC2A3, SLC2A4, SLC2A5, SLC2A6, SLC2A7, TCP1, TP53, UBB, UBC, UBD, VEGFA, VEGFB, VEGFC, VEGFD, VHL
Column: oncotarget-05-10198-s002.xlsx-Sheet1-HIF1Alpha_Pathway
Caption: tissue transcriptomic data, we obtained the PAS profiles characteristic of the above cancer types (**Supplementary datasets 2**)

Genes (9): CCN2, CDH1, ETS1, HIF1A, LOX, LOXL2, NOTCH1, SNAI1, TWIST1
Column: oncotarget-05-10198-s002.xlsx-Sheet1-Hypoxia-induced_EMT_in_cancer_and_fibrosis_3
Caption: tissue transcriptomic data, we obtained the PAS profiles characteristic of the above cancer types (**Supplementary datasets 2**)

Genes (135): AKT1, AKT2, AKT3, ARAF, ATF4, BAD, BRAF, CACNA1A, CACNA1B, CACNA1C, CACNA1D, CACNA1E, CACNA1F, CACNA1G, CACNA1H, CACNA1I, CACNA1S, CACNA2D1, CACNA2D2, CACNA2D3, CACNA2D4, CACNB1, CACNB2, CACNB3, CACNB4, CACNG1, CACNG2, CACNG3, CACNG4, CACNG5, CACNG6, CACNG7, CACNG8, CALM1, CALM2, CALM3, CAMK1, CAMK1G, CAMK2A, CAMK2B, CAMK2D, CAMK2G, CAMK4, CASP9, CHUK, CREB1, CREB3, CREB3L4, CRK, EIF2B1, EIF2B2, EIF2B3, EIF2B4, EIF2B5, EIF4E, ELK1, FOXO3, GRB2, GSK3B, GYS1, GYS2, HRAS, IGF1, IGF1R, IGF2, IKBKB, IKBKE, IKBKG, IRS1, IRS2, IRS4, ITPR1, ITPR2, ITPR3, KRAS, MAP2K1, MAP2K2, MAPK1, MAPK3, MEF2A, MEF2B, MEF2C, MEF2D, MRAS, MTOR, NFAT5, NFATC1, NFATC2, NFATC3, NFATC4, NFKB1, NFKBIA, NFKBIB, NFKBIE, NRAS, PDPK1, PIK3R1, PIK3R2, PIK3R3, PIK3R4, PIK3R5, PLCB1, PLCB2, PLCB3, PLCB4, PLCD1, PLCD3, PLCD4, PLCE1, PLCG1, PLCG2, PLCZ1, PPP3CA, PPP3CB, PPP3CC, PPP3R1, PPP3R2, PRKCI, PRKCZ, PTEN, RAF1, RAPGEF1, RPS6, RPS6KB1, RRAS, RRAS2, SLC2A4, SOS1, SOS2, YWHAB, YWHAE, YWHAG, YWHAH, YWHAQ, YWHAZ
Column: oncotarget-05-10198-s002.xlsx-Sheet1-IGF1R_Signaling_Pathway
Caption: tissue transcriptomic data, we obtained the PAS profiles characteristic of the above cancer types (**Supplementary datasets 2**)

Genes (46): BCL2L1, BLVRA, CCND1, CCND2, CCND3, CD14, CDKN2D, HMOX1, IL10, IL10RA, IL10RB, IL1A, IL1B, IL6, JAK1, MAP2K6, MAPK11, MAPK12, MAPK13, MAPK14, MAPKAPK2, MYC, NFKB1, NFKB2, PIK3C2A, PIK3C2B, PIK3C2G, PIK3C3, PIK3CA, PIK3CB, PIK3CD, PIK3R1, PIK3R2, PIK3R3, PIK3R4, PIK3R5, PIM1, REL, RELA, RELB, SOCS3, STAT3, TIA1, TLR4, TNF, TYK2
Column: oncotarget-05-10198-s002.xlsx-Sheet1-IL_10_Pathway
Caption: tissue transcriptomic data, we obtained the PAS profiles characteristic of the above cancer types (**Supplementary datasets 2**)

Genes (160): AKT1, AKT2, AKT3, ATF1, ATF2, ATF3, ATF4, ATF5, ATF6, ATF7, CASP8, CD247, CD28, CD3E, CD4, CD80, CD86, CHUK, CISH, EGR1, ELF1, ELK1, FAS, FASLG, FOS, FOSB, FOSL1, FOSL2, FYN, GAB2, GRB2, HLA-DMA, HLA-DMB, HLA-DOA, HLA-DOB, HLA-DPA1, HLA-DQA1, HLA-DQA2, HLA-DQB1, HLA-DRA, HLA-DRB1, HLA-DRB3, HLA-DRB4, HLA-DRB5, HMGA1, HRAS, IKBKB, IKBKE, IKBKG, IL2, IL2RA, IL2RB, IL2RG, JAK1, JAK3, JUN, JUNB, JUND, KRAS, LAT, LCK, LCP1, LYN, MAP2K1, MAP2K2, MAP2K3, MAP2K4, MAP2K5, MAP2K6, MAPK1, MAPK10, MAPK11, MAPK12, MAPK13, MAPK14, MAPK3, MAPK6, MAPK7, MAPK8, MAPK9, MRAS, MTOR, MYC, NFAT5, NFATC1, NFATC2, NFATC3, NFATC4, NFKB1, NFKB2, NFKBIA, NFKBIB, NFKBIE, NRAS, PDK1, PIK3C2A, PIK3C2B, PIK3C2G, PIK3C3, PIK3CA, PIK3CB, PIK3CD, PIK3R1, PIK3R2, PIK3R3, PIK3R4, PIK3R5, PLCG1, PLCG2, PLS1, PLS3, POLR1A, POLR1B, POLR1C, POLR1D, POLR1E, POLR2A, POLR2B, POLR2C, POLR3D, POLR3F, POLR3K, POU2F1, PPP3CA, PPP3CB, PPP3CC, PPP3R1, PPP3R2, PRKCA, PRKCB, PRKCD, PRKCE, PRKCG, PRKCH, PRKCI, PRKCQ, PRKCZ, PRKD1, PRKD3, PTEN, PTK2B, RAF1, REL, RELA, RELB, RRAS, RRAS2, SGK1, SIRPA, SOCS1, SOCS2, SOCS3, SOCS4, SOCS5, SOS1, SOS2, STAT5A, STAT5B, SYK, ZAP70
Column: oncotarget-05-10198-s002.xlsx-Sheet1-IL_2_Pathway
Caption: tissue transcriptomic data, we obtained the PAS profiles characteristic of the above cancer types (**Supplementary datasets 2**)

Genes (213): AKT1, ANGPT1, ANGPT2, ANGPT4, ANGPTL1, ARAF, BAX, BCL2, BMP1, BMP10, BMP15, BMP2, BMP3, BMP4, BMP5, BMP6, BMP7, BMP8B, BRAF, BTK, CCL1, CCL11, CCL13, CCL14, CCL15, CCL16, CCL17, CCL18, CCL19, CCL2, CCL20, CCL21, CCL22, CCL23, CCL24, CCL25, CCL26, CCL27, CCL28, CCL3, CCL3L1, CCL4, CCL4L1, CCL4L2, CCL5, CCL7, CCL8, CD2, CD70, CD80, CER1, CHUK, CSF1, CSF2, CSF3, CX3CL1, CXCL1, CXCL10, CXCL11, CXCL12, CXCL13, CXCL14, CXCL16, CXCL2, CXCL3, CXCL5, CXCL6, CXCL8, CXCL9, DAP, FASLG, GRB2, HGF, HRAS, IKBKB, IKBKE, IKBKG, IL10, IL11, IL12A, IL12B, IL13, IL15, IL16, IL17A, IL18, IL19, IL1A, IL1B, IL2, IL20, IL21, IL22, IL23A, IL24, IL26, IL3, IL4, IL5, IL6, IL6R, IL6ST, IL7, IL9, JAK3, KRAS, LIF, LTA, MAP2K1, MAP2K2, MAP2K3, MAP2K4, MAP2K5, MAP2K6, MAPK1, MAPK12, MAPK3, MAPK6, MAPK7, MRAS, MTOR, MYC, NFKB1, NFKBIA, NFKBIB, NFKBIE, NRAS, OSM, PF4, PF4V1, PIAS3, PIK3C2A, PIK3C2B, PIK3C2G, PIK3C3, PIK3CA, PIK3CB, PIK3CD, PIK3R1, PIK3R2, PIK3R3, PIK3R4, PIK3R5, PIM1, PIP, PPP1R10, PPP1R11, PPP1R12A, PPP1R12B, PPP1R12C, PPP1R13B, PPP1R14A, PPP1R14B, PPP1R15A, PPP1R16A, PPP1R1A, PPP1R1B, PPP1R2, PPP1R3A, PPP1R3B, PPP1R3C, PPP1R3D, PPP1R3E, PPP1R3F, PPP1R7, PPP1R8, PPP1R9A, PPP1R9B, PPP2CA, PPP2CB, PPP2R1A, PPP2R1B, PPP2R2A, PPP2R2B, PPP2R2C, PPP2R3A, PPP2R3B, PPP2R5A, PPP2R5B, PPP2R5C, PPP2R5D, PPP2R5E, PTPA, PTPN11, RAF1, REL, RELA, RELB, RRAS, RRAS2, SHC1, SHC2, SHC3, SOCS1, SOCS2, SOCS3, SOCS4, SOCS5, STAT3, TGFB3, TIMP1, TNF, TNFSF10, TNFSF11, TNFSF12, TNFSF13, TNFSF13B, TNFSF14, TNFSF18, TNFSF4, TNFSF8, TNFSF9, TP53BP2
Column: oncotarget-05-10198-s002.xlsx-Sheet1-IL_6_Pathway
Caption: tissue transcriptomic data, we obtained the PAS profiles characteristic of the above cancer types (**Supplementary datasets 2**)

Genes (489): ACAN, ACTA1, ACTA2, ACTB, ACTG1, ACTG2, ACTN1, ACTN2, ACTN3, ACTN4, AKT1, AKT2, AKT3, ALK, ANGPTL6, AREG, ARHGEF6, ATF1, ATF2, ATF3, ATF4, ATF5, ATF6, ATF7, AXL, BAD, BCAR1, BDNF, BMP1, BMP10, BMP2, BMP3, BMP4, BMP5, BMP6, BMP7, BMP8A, BTC, CASP3, CASP9, CCN2, CCND1, CDC42, CDH1, CDH10, CDH11, CDH12, CDH13, CDH15, CDH16, CDH17, CDH18, CDH19, CDH2, CDH20, CDH22, CDH23, CDH24, CDH26, CDH3, CDH4, CDH5, CDH6, CDH7, CDH8, CDH9, CEBPB, CFL1, CFL2, CHUK, CLEC11A, COL10A1, COL11A1, COL11A2, COL12A1, COL13A1, COL14A1, COL15A1, COL16A1, COL17A1, COL18A1, COL19A1, COL1A1, COL1A2, COL20A1, COL21A1, COL22A1, COL23A1, COL24A1, COL25A1, COL27A1, COL2A1, COL3A1, COL4A1, COL4A2, COL4A3, COL4A4, COL4A5, COL4A6, COL5A1, COL5A2, COL5A3, COL6A1, COL6A2, COL6A3, COL7A1, COL8A1, COL8A2, COL9A1, COL9A2, COL9A3, CREB1, CREB3, CREB3L4, CRIPTO, CSF1R, CTNNB1, CXCL12, DCHS1, DDR1, DDR2, DIRAS3, DOCK1, DRC4, DSP, ECM1, ECM2, EFEMP1, EFEMP2, EGF, EGFR, ELN, EPHA1, EPHA2, EPHA3, EPHA4, EPHA5, EPHA7, EPHA8, EPHB1, EPHB2, EPHB3, EPHB4, EPHB6, EPOR, EPYC, ERBB2, ERBB3, ERBB4, FBLIM1, FBN1, FBN2, FBN3, FERMT2, FGF1, FGF10, FGF11, FGF12, FGF13, FGF14, FGF16, FGF17, FGF18, FGF19, FGF2, FGF20, FGF21, FGF22, FGF23, FGF4, FGF5, FGF6, FGF7, FGF8, FGFR1, FGFR2, FGFR3, FGFR4, FLNA, FLNB, FLNC, FLT1, FLT3, FLT4, FN1, FOS, FOSB, FOSL1, FOSL2, FRAS1, FREM1, FREM2, FREM3, FYRD1, GAS1, GAS2, GAS6, GCFC2, GDF1, GDF10, GDF15, GDF2, GDF5, GDF6, GDF9, GFER, GH1, GH2, GHRH, GMFG, GNRH1, GNRH2, GPC6, GSK3A, GSK3B, HAPLN1, HAPLN2, HAPLN3, HAPLN4, HDGF, HGF, HIF1A, HNF1A, HNF1B, HNF4A, HSPG2, IGF1, IGF1R, IGF2, IL2, IL3, IL6, IL9, ILK, IMPG1, IMPG2, INSR, INSRR, IRS1, IRS2, IRS4, ITGAD, ITGAE, ITGAL, ITGAM, ITGAV, ITGAX, ITGB1, ITGB2, ITGB3, ITGB4, ITGB5, ITGB6, ITGB7, ITGB8, JUN, JUNB, JUND, KDR, KIT, KITLG, KLF10, KRT18, LAMA1, LAMA2, LAMA3, LAMA4, LAMA5, LAMB1, LAMB2, LAMB3, LAMB4, LAMC1, LAMC2, LAMC3, LEF1, LEFTY1, LEFTY2, LHB, LIFR, LIMS1, LIMS2, LMTK1, LMTK2, LMTK3, LTBP1, LTBP2, LTBP3, LTBP4, MAPK1, MAPK10, MAPK3, MAPK6, MAPK8, MAPK9, MDK, MEPE, MERTK, MET, MMRN2, MST1R, MTOR, MUC1, MUSK, MYC, MYH1, MYH10, MYH11, MYH13, MYH14, MYH15, MYH2, MYH3, MYH4, MYH6, MYH7, MYH7B, MYH8, MYH9, MYL1, MYL11, MYL12A, MYL12B, MYL2, MYL3, MYL4, MYL5, MYL6, MYL7, MYL9, MYO10, MYO15A, MYO18B, MYO1A, MYO1B, MYO1C, MYO1D, MYO1E, MYO1F, MYO1G, MYO3A, MYO3B, MYO5A, MYO5B, MYO6, MYO7A, MYO7B, MYO9A, MYO9B, NACA, NCAN, NCK2, NFE2L1, NFKB1, NGF, NOS2, NRG1, NRG2, NRG3, NRG4, NTF3, NTF4, NTRK1, NTRK2, NTRK3, NUDT6, OGN, PARVA, PARVB, PCDHGA12, PDGFA, PDGFB, PDGFC, PDGFD, PDGFRA, PDGFRB, PDPK1, PENK, PGF, PIK3R1, PIK3R2, PIK3R3, PIK3R4, PIK3R5, PLPP3, PPBP, PPP1R14B, PPP2CA, PPP2CB, PPP2R1A, PPP2R1B, PPP2R2A, PPP2R2B, PPP2R2C, PPP2R3A, PPP2R3B, PPP2R5A, PPP2R5B, PPP2R5C, PPP2R5D, PPP2R5E, PRG2, PRG4, PROK1, PSIP1, PTEN, PTGS2, PTK2, PTK2B, PTK7, PTN, PTPA, PXN, RAC1, RAC2, RAC3, RET, RHOA, RHOB, RHOC, RHOD, RHOG, RHOH, RHOJ, RHOQ, RND2, RND3, ROR1, ROR2, ROS1, RPS6KA4, RPS6KA5, RSU1, RYK, SEMA3A, SEMA4B, SEMA4G, SEMA5A, SMC3, SNAI1, SNAI2, SPOCK1, SPOCK2, SPOCK3, SPON1, SPON2, SPP1, TCF12, TCF15, TCF19, TCF20, TCF21, TCF23, TCF3, TCF4, TCF7, TCF7L1, TCF7L2, TEAD1, TEAD4, TEK, TESK1, TFAM, TGFA, TGFB1, TGFB1I1, TGFB2, TGFB3, THPO, TIE1, TIMP1, TIMP2, TIMP3, TIMP4, TMSB4X, TMSB4Y, TNC, TNF, TYMP, TYRO3, UTS2, VCAN, VEGFA, VEGFB, VEGFC, VEGFD, VIM, ZEB1, ZNF354A
Column: oncotarget-05-10198-s002.xlsx-Sheet1-ILK_Pathway
Caption: tissue transcriptomic data, we obtained the PAS profiles characteristic of the above cancer types (**Supplementary datasets 2**)

Paper: PMC4259415 (part 2 of 4)
